Source: Rummagene, which extracts columns of genes from supplementary tables. Genes are given as human symbols even where the study used another organism, and not in the table's order.

Genes (10): AGPAT4, PLIN2, DGAT1, GPAT4, SCD, CD36, DGAT2, GAPDH, FABP4, MGAT1
Column: animals-13-02223.pdf-1-Gene

Paper: PMC10340012
